Source: Rummagene, which extracts columns of genes from supplementary tables. Genes are given as human symbols even where the study used another organism, and not in the table's order.

Genes (205): ASCC3 NRCAM HNRNPUL2 CUL4A STIM2 ECHS1 TTI1 C1QBP TMEM106B ASNS VRK1 TMT1B BAG3 PCM1 GYS1 FYTTD1 VAX1 APP LONP1 ARPP19 ATP5F1B RNGTT NEFM METAP2 AHNAK SYT1 PKP1 TMBIM6 EZR KIF11 SMCHD1 DIAPH3 PHIP GNPAT PDLIM7 TRA2B ATP5F1A HSPA9 NRDC ITM2C MSH2 TLN1 SURF6 METTL16 MDN1 PIMREG NUP107 CTSD CTPS1 SRRM2 HLTF AK3 DPH5 AAAS SPINDOC STX7 ERCC6L CACNA2D1 OLFML3 UBE2C PTK2 PFAS CDK1 SMARCA1 SEC23IP TACC1 MAP4K4 RAB7A BAZ1B MYH10 PEG10 HAGH AURKB KIFC1 NCAPG CES1 ILK SMC4 PSAP BASP1 DHX15 AKR1C3 MRPL12 TTLL12 SLC35F2 CWC22 NELL2 AIFM1 RNASEH2C ANXA6 NPM1 RRM2 ACSL4 NHLRC2 LMNA CDCA2 CKB AVEN CLMP TUBB3 IDE CAD CRIP2 RACGAP1 BRD3 CAPN2 PDLIM5 ANLN ICAM1 CSTB PARD3 TACC3 SCRIB LAMP1 ABCF2 SELENOS UCHL5 SPAG5 LAMTOR1 PBK HSPD1 TNS1 SPIN1 DNAJA1 TYMS EIF5B EML4 PRKCSH CPSF2 HMGCL PRKAR1A RUFY1 MMP1 PODXL2 LRPPRC MACF1 CYP51A1 LIMD2 RPL19 ILF3 FKBP9 CSK PHB1 ATP2A2 HSPE1 DNAJC9 DCC EBF3 LUC7L3 ARHGEF1 YBX1 SPC25 HECTD1 HMGN1 HSD17B10 RRM1 KNTC1 CLPTM1 SERBP1 SPC24 FN1 CHD4 NPC2 SKA3 PALLD FASN EMC7 FSCN1 RANBP1 STOM BCAP31 ALDH2 RAB14 SRPK1 NAA50 GSPT1 ECT2 MRFAP1 OLA1 TOM1 CUL5 CKS2 SDCBP MKI67 FANCI SMC2 CD99 FDFT1 TBL3 HELLS HSPA5 KIF20A PDXDC1 MTCL2 HMGCS1 DUT OGA RACK1 TAOK1 SERPINE2 NDC80 RPP14 MTAP CENPE CACHD1
Column: 13578_2021_571_MOESM11_ESM.xls-208_overlap_q_0_05-2000-2020_QIAGEN_All_rights_reserved
Caption: S8, Additional file 10: Fig. S9; for individual protein changes refer to Additional file **11**  Additional file 11: File S1. Proteome alterations in A673 cells induced by AUY922, VE821 and AUY-VE

Genes (624): HDHD3 ARX DAB2 ARMC10 PPIL2 CXXC5 MCUR1 MAT2B BICD2 PIR TRMT1 MDH1 AARS1 GTF2H2 SRA1 SCO1 EMD RCC1L BCL11B LDHA ATPAF1 GMPS ATG3 GMPPB PIEZO1 PNPLA6 ABHD17B TAOK3 MLEC NLN COTL1 ARHGAP1 AFAP1 USP3 SRGAP2 IDH1 FADS3 CHCHD4 TES ARAP1 ECSIT MLH1 DNAJB6 SLIRP NDEL1 ZMAT2 ITPA EIF3H RAP2C PITRM1 TIPRL RWDD1 CANX ISYNA1 GTPBP10 PTGR1 UPF3B AP1B1 NQO1 HOOK1 IFT122 INTS6 SBF1 TRABD FDPS DOHH PAICS MAGOH MTERF1 CHAMP1 SUPV3L1 LTN1 PRPF6 FABP5 CHMP2B PEF1 POP4 EEF1A1 NOB1 GBA1 VIRMA EFL1 POLR2C NRGN ITPRID2 EPRS1 LZIC MT-ND1 MRPL21 DNM2 GET1 KIAA2013 NCBP3 NUDT2 MIS12 MRPS35 UFD1 ATP11C DNAJC3 NECTIN2 IRF2BPL ARL3 TARBP1 CCNA2 OXSR1 NUDCD2 MYG1 RIC8A NDUFS5 AGPS OBSCN GART CBR1 NCOA2 NT5DC1 NKRF CDH12 TOM1L2 UBE2I MYO9B ENG THNSL1 PATZ1 ANKRD52 BCAR1 CEP41 MAP1S RAB21 CSE1L ESD NDUFAF1 CBL ACYP1 ZPR1 SLITRK5 POMP UBE2O ZNF629 PTRH2 ALG12 RABL6 ABCB8 MRPL16 POFUT1 BCAT2 USP14 MAPRE1 DPH2 LPCAT1 MPI IFIT5 IQGAP3 DAD1 CHMP4A ADSL NAA10 TMEM201 ABCC4 MRPL39 LGALS3BP L2HGDH MEGF8 FIRRM UCHL3 GFUS FNTA PRRC2B SUPT6H HDDC2 PFDN1 ZNF346 GARS1 RHOA HIRIP3 MZT2B MAU2 PEX19 MRPL46 MRPL28 DPP9 ADGRE5 KANK2 TUBB4B CLIC1 RNASEH2A ABCB7 SLC12A4 GDAP1 STX5 COQ8B OGFR UBE2M FUNDC1 SLX9 ARL2BP RMDN1 ARHGDIA PGLS SIDT2 BKGD TUBB HPF1 CIAPIN1 LCMT1 MAPK1 BIN1 TRAPPC5 YBEY NTHL1 STAT3 NUTF2 LMAN1 EHD1 HAT1 DDX17 BAD MT-ND4 CRK DICER1 NKX2-2 DPYSL4 PFKL GTPBP6 POLE2 NDUFV3 AKR1B1 COPB1 HMGB3 RBM4B DNASE2 LRRFIP2 USP30 MRPL58 MRPL22 ARAF SLC35B2 TPRN GSTO1 PAK2 CSTF3 FBXL18 PPP2R5D ATG4B HBS1L IMPDH1 KDM1B PKN1 MCM4 TCAF1 CAMK1D MRPL49 THY1 PRPF8 CHCHD3 CNOT3 ZFHX4 UBA6 PKN2 SLK KCNE3 AUP1 PREP BRD9 RABAC1 MEMO1 LAMTOR2 EFCAB14 FEZ2 ATXN2 UAP1 MARCKS SHTN1 MTIF2 UBA5 SF3B1 RDH13 TGS1 NAA15 CDC27 EXOC2 CIP2A MTR PROSER2 GOPC DAP ALDOA BRD4 GOSR1 PIGT MYO18A CTTNBP2NL GSK3B GNPNAT1 RBM4 FNBP1 GXYLT1 NDUFAF7 GLB1 TRMT2A HEBP1 URM1 RETREG2 TP53RK TUBB8 MAP3K7 HMGCR PTGES3 ECI2 ACBD6 BORCS7 SNIP1 PPT2 TOPBP1 GOLGA4 ACP3 ABAT ECI1 STX3 CNOT12 NAP1L1 DDRGK1 UBE2N ACTG1 NTMT1 METTL5 PRPF40A DHCR7 AP2A2 ATP6AP2 RSKR ERCC4 WDR5 CRNKL1 TTC19 TMEM222 EHD4 PPP1R9A SZRD1 MECP2 DHRS1 ANAPC4 NDUFS7 ADI1 USP33 MRPS10 PTPN11 SCNN1G CNN3 ATAD2B NUDT3 PTPN12 RPS11 MAOA ACBD3 SERPINB6 SDHA DNAJC19 MRI1 PHF3 ELAVL2 LETMD1 CLIC4 PON2 NOS1AP UBE2V1 CISD2 EIF1AD EEA1 YAP1 NDUFS3 ORMDL1 SLC35E1 DDAH2 SQSTM1 CAPRIN1 SMS ACBD5 AP3B1 EIF2B2 HOXD8 DHX16 VPS25 BDH2 TBCE RPE EML1 TBCA SLC25A22 NDUFC2 DAG1 CHP1 BZW2 VMA12 TXNDC17 AAGAB ETF1 NUDT1 POLR1F BCL10 JPT2 GGCT DCTPP1 RIOK1 GPHN TKT NDUFS2 MGME1 MYORG NDUFS8 CNNM4 APMAP DLGAP5 NUDT11 ENO2 GTF2I CSDE1 ZNF217 MRPL13 PMM2 NOL3 AP2B1 RFC1 TMEM165 MRPL44 HECTD3 CDCA7 DHTKD1 CCDC12 HINT3 RAD51 GSS SAMD4B TPI1 PMPCA NDUFV1 QSOX2 COMMD2 EIF5A PRPSAP2 UQCRC1 OTUD6B ZC3H8 PSAT1 FNTB BABAM1 MTDH IGBP1 VEZT PRDX2 MORF4L2 GTPBP1 DTL KIFBP BRAT1 FPGS ZC3HAV1L PPA2 VPS4A DGLUCY ANXA7 IPO9 PALM2AKAP2 BLMH SLC25A4 ARHGAP19 PBX2 MRPL19 MRPL37 DHRS4 YEATS2 RAB10 GNAI2 STRAP MIS18A PARK7 COQ6 MICU2 STAU2 FAS ARPC1B HAUS8 SLC9A1 NELFB REEP6 MEST TIMM9 NDUFB10 TUBA1A MAZ CCAR2 BCL2L1 SARS1 GALNS PSMG3 PIN4 PCYT2 TIMM17B MED27 PSMF1 GPI YTHDC1 GANAB GALNT2 ZDHHC17 TBC1D23 DNM3 SCAMP4 NRBP1 DOLPP1 MT-CYB MGAT1 BCAT1 DCAF16 ATOX1 NUDT16L1 SAAL1 RASA1 EHD3 MT-CO1 PPA1 AMBRA1 EIF4E AASDHPPT HAUS6 EGLN1 METTL2B SYVN1 MYH9 STOML2 ACOX1 GLO1 ACAT2 NFS1 PPP2R1B DHRS7 MAP2K1 TRMT5 LPCAT3 NCOR1 SUMO3 HAUS3 EMC2 MNAT1 ITGA5 HLA-A TMEM87A PABPC1 EIF4G3 SIRT3 CZIB PFKP NME2 NSMCE4A C9orf78 PELO GCLM AHCY VDAC3 SCFD1 NDUFB1 CPD C1orf226 TXNRD1 ISOC2 SRRM1 ADSS2 REPS1 CD99L2 TPRG1L HEXA C1orf198 FAM20B YARS1 NDUFAF2 ARPC5 BNIP1 SHPK PRKCI RAB13 ADD1 HDHD5 NAGK TENT2 ENSA FARP2 PGAM1 DHPS ADISSP AP3S1 MTG1 TPD52 GPS1 PDCD2 MADD FAM91A1 MAIP1 HTATIP2 HAUS4 FOXRED1 UQCR10 ADH5 ATXN3 CNDP2 MAD2L1 SURF4 GMFB TMX3 SERF2 HOOK3 BPHL FUCA1 SALL1 UBA2 PPP2R2A SYF2 PDHX TRIP6 NDUFS1 RNF25 MRPL1 ARL6IP6 UBE2K VAC14 CPVL
Column: 13578_2021_571_MOESM11_ESM.xls-630_unique_q_0_05-2000-2020_QIAGEN_All_rights_reserved
Caption: S8, Additional file 10: Fig. S9; for individual protein changes refer to Additional file **11**  Additional file 11: File S1. Proteome alterations in A673 cells induced by AUY922, VE821 and AUY-VE

Paper: PMC7981928
